Gene lists read by software from the paper's tables and supplementary files (Rummagene). Names were converted to human gene symbols, whatever the organism studied; row order is not kept.

Genes (11): CCND1, CCND2, CDKN1A, E2F1, E2F3, MAPK9, PTEN, RB1, RBL1, RBL2, WEE1
Column: pone.0016138.s005.xls-Table_S1-Gene
Caption: JUN [51]. For experimental target gene validations, full-length 3′-UTRs or fragments of 3′-UTRs (see **Table S1**)  Overview of cloned 3′-UTRs. A summary of Gene Bank accession numbers, PCR-primers, lengths of 3′-UTRs and cloned fragments thereof used for validations of predicted target genes is given. Restriction enzyme recognition sites are denoted in bold.(XLS)  Click here for additional data file

Genes (138): ACVR1B, ADAM33, ADRA1B, AJUBA, ALOX15B, APBB2, ARHGAP35, ATF5, ATP5IF1, BCL6, BHLHE41, BMP7, BMPR2, BRCA1, BTG1, BTG2, BTG3, BUB1B, CACUL1, CAV1, CCNA1, CCND1, CCND2, CCNE2, CCNG2, CCNJ, CCNT2, CDC37L1, CDK7, CDKN1A, CEP55, CHAF1A, CKS1B, CLSPN, COL4A3, CRTAM, CSF1, CUL1, CUL3, CUL4A, CXCL8, CYP26B1, DERL2, DLEC1, DMC1, DMTF1, DNM2, E2F1, E2F3, E2F5, EFNB1, EIF4G2, EP300, EPHB2, EPHB4, EREG, ETS1, FGF3, FLT1, GAB1, GAK, HBP1, HDAC4, HECA, HSPA2, IL10, INCENP, IRF1, ITGAL, KAT2B, KHDRBS1, KIF11, KIF23, KLF11, KLK8, KPNA2, LIF, MACF1, MAP3K11, MAP9, MAPK4, MAPRE1, MAPRE3, MARK4, MCM3, MYCN, NBL1, NCAPD2, NEK9, NEUROG1, NF2, NUDC, PAFAH1B1, PBK, PDCD4, PDF, PDGFRA, PIWIL2, PKD2, PLCB1, PPARD, PPP3CA, PPP3CB, PPP6C, PTEN, PTHLH, PTK2B, PURB, RABGAP1, RAD51, RASSF2, RB1, RB1CC1, RBBP7, RBL1, RBL2, SART1, SASH1, SIRT2, SRPK1, TAL1, TBX3, TGFB1, TGFB1I1, TIMP2, TNFSF12, TNFSF13, TOP3A, TOPORS, TSG101, TTN, TUSC2, TXNIP, USP16, WEE1, XRN1, YWHAQ, ZNF830
Column: pone.0016138.s003.xls-UNION-hsa-mir-17
Caption: Gene Ontology (GO) using the search terms cell cycle and prolif. As seen in **Fig. S3**  List of cell-cycle related genes predicted as targets for miR-17, miR-20a, and miR-106b. Total predictions from the DIANA prediction tool (http://www.diana.pcbi.upenn.edu/miRGen.html) were filtered using GO terms CELL CYCLE and PROLIF by using the DAVD database (http://david.abcc.ncifcrf.gov/tools.jsp). UNION shows all predictions from all algorithms implemented in the DIANA tool, INTERSECTION shows targets predicted by algorithms PicTar AND TargetScanS within the DIANA webtool.(XLS)  Click here for additional data file

Genes (128): ACVR1B, ADM, ADRA1B, ADRA2A, AJUBA, ALOX15B, APBB2, ARHGAP35, ATF5, BCL6, BHLHE41, BLZF1, BMPR2, BRCA1, BTG1, BTG2, BTG3, CACUL1, CAV1, CCND1, CCND2, CCNE2, CCNG2, CCNJ, CCNT2, CDC37L1, CDCA7, CDK7, CDKN1A, CHAF1A, CLSPN, COL4A3, COPS5, CUL1, CXCL8, CYP26B1, DERL2, DMC1, DMTF1, DNM2, E2F1, E2F3, E2F5, EFNB1, EIF4G2, EP300, EPHB4, EREG, FLT1, FLT3, GAB1, HBP1, HDAC4, HECA, HSPA2, IL10, INCENP, ING1, IRF1, IRF2, ITGAL, KAT2B, KIF11, KIF23, KLF11, KPNA2, LIF, MAP3K11, MAP9, MAPK4, MAPRE1, MAPRE3, MARK4, MCM3, MYCN, NBL1, NCAPD2, NEK9, NEUROG1, NUDC, NUP62, PA2G4, PAFAH1B1, PAM, PBK, PCNA, PDCD4, PDGFRA, PIWIL2, PKD2, PLCB1, PPARD, PPP3CA, PPP6C, PTEN, PTHLH, PURB, RABGAP1, RAD51, RASSF2, RB1, RB1CC1, RBBP7, RBL1, RBL2, SART1, SASH1, SIRT2, SRPK1, TAL1, TBX3, TCF7L1, TGFB1I1, TIMP2, TNFSF12, TNFSF13, TOP3A, TOPORS, TSG101, TTN, TUSC2, TXNIP, USP16, WEE1, XRN1, YEATS4, YWHAQ, ZNF830
Column: pone.0016138.s003.xls-UNION-hsa-mir-20a

Genes (145): ACVR1B, ADM, ADRA1B, ADRA2A, AJUBA, ALOX15B, APBB2, ARHGAP35, ATF5, BCL6, BHLHE41, BMPR2, BTG1, BTG2, BTG3, CACUL1, CAV1, CCND1, CCND2, CCNE2, CCNG2, CCNJ, CCNL1, CCNT2, CDC37L1, CDK13, CDK17, CDKN1A, CHAF1A, CHEK2, CIT, CLSPN, CNBP, COL4A3, CSF1, CSK, CTCF, CUL1, CXCL8, CYP26B1, DERL2, DHX16, DMC1, DMTF1, DNM2, E2F1, E2F3, E2F5, EFNB1, EIF4G2, EP300, EPHB4, EREG, FLT1, GAB1, GAS1, HBP1, HDAC4, HECA, HEXIM2, IMPDH2, INCENP, ING1, IRF1, IRF2, ITGAL, KAT2B, KIF23, KLF11, KPNA2, KRT2, LAMC1, LIF, LRP2, MAD2L1BP, MAP3K11, MAPK4, MAPRE1, MAPRE3, MARK4, MCM3, MLH1, MXI1, MYCN, NBL1, NCAPD2, NEK9, NEUROG1, NUDC, NUP62, PAFAH1B1, PBK, PDGFRA, PKD2, PLCB1, PNN, PPARD, PPP3CA, PPP3CB, PPP6C, PRKD1, PTEN, PTHLH, PURA, PURB, RABGAP1, RACGAP1, RAD51, RAP1B, RASSF2, RB1, RB1CC1, RBBP7, RBL1, RBL2, RECK, SART1, SASH1, SCIN, SIRT2, SOX9, SRPK1, TADA2A, TAL1, TARDBP, TBX3, TGFB1, TGFB1I1, TIMP2, TNFSF12, TNFSF13, TOP3A, TOPORS, TSG101, TTN, TUBB2B, TUSC2, TXNIP, UHMK1, USP16, WEE1, XRN1, YWHAQ, ZMYND11, ZNF830
Column: pone.0016138.s003.xls-UNION-hsa-mir-106b

Genes (66): APBB2, BHLHE41, BMPR2, BTG3, CACUL1, CCND1, CCND2, CCNG2, CCNJ, CCNT2, CDC37L1, CDKN1A, COL4A3, CYP26B1, DERL2, DMTF1, DNM2, E2F1, E2F3, E2F5, EREG, FLT1, GAB1, HBP1, HDAC4, HECA, IRF1, KAT2B, KIF23, KLF11, KPNA2, MAP3K11, MAPK4, MAPRE1, MARK4, MYCN, NBL1, NEK9, NEUROG1, PAFAH1B1, PDGFRA, PKD2, PLCB1, PPP3CA, PPP6C, PTEN, PURB, RABGAP1, RASSF2, RB1, RB1CC1, RBBP7, RBL1, RBL2, SASH1, SRPK1, TAL1, TBX3, TIMP2, TOPORS, TSG101, TTN, TUSC2, TXNIP, WEE1, XRN1
Column: pone.0016138.s003.xls-INTERSECTION-hsa-mir-17

Genes (74): ACVR1B, APBB2, BCL6, BHLHE41, BMPR2, BTG1, BTG2, BTG3, CACUL1, CAV1, CCND1, CCND2, CCNE2, CCNG2, CCNJ, CCNT2, CDC37L1, CDKN1A, COL4A3, CYP26B1, DERL2, DMTF1, DNM2, E2F1, E2F3, E2F5, EP300, EREG, FLT1, GAB1, HBP1, HDAC4, HECA, IRF1, KAT2B, KIF23, KLF11, KPNA2, MAP3K11, MAPK4, MAPRE1, MARK4, MYCN, NBL1, NEK9, NEUROG1, PAFAH1B1, PDGFRA, PKD2, PLCB1, PPP3CA, PPP6C, PTEN, PURB, RABGAP1, RASSF2, RB1, RB1CC1, RBBP7, RBL1, RBL2, SASH1, SRPK1, TAL1, TBX3, TIMP2, TOPORS, TSG101, TTN, TUSC2, TXNIP, WEE1, XRN1, YWHAQ
Column: pone.0016138.s003.xls-INTERSECTION-hsa-mir-20a; pone.0016138.s003.xls-INTERSECTION-hsa-mir-106b

Paper: PMC3024412
